Paper: PMC4771175 (part 14 of 21)
Source: Rummagene, which extracts columns of genes from supplementary tables. Genes are given as human symbols even where the study used another organism, and not in the table's order.

Column: pcbi.1004765.s016.xlsx-A_Reactome_gene_lists-Unnamed_200
Genes (83): APOF, ATP6V1G3, CD300LF, CXCL8, DECR1, DEFB4A, DPM2, DUSP6, EPHB2, EXOSC7, FGF20, GABRG3, GNAT1, GPR65, GRIN2A, GTF2H4, H2AC20, H3C15, IL5RA, KALRN, KCNK3, KNTC1, LAT, LIN9, MAPK10, MMP10, MRPS21, MUC13, MYH6, NMBR, OR4D2, PAQR3, PEBP1, PIK3CA, PKLR, PPP2R1A, PPP2R5B, PPP2R5C, PPP2R5E, PPP5C, PRKACB, PRKCB, PSEN2, PSMA5, PSMA7, PSMA8, PSMB11, PSMC2, PSMC4, PSMD10, PSMD11, PSMD12, PSMD14, PSMD5, PSMD8, PTPN6, RAD50, RAP1A, RAP1B, RASA2, RASA3, RASAL2, RASGEF1A, RASGRF1, RASGRF2, RASGRP1, RASGRP3, RASGRP4, S1PR1, SLC4A2, SLC6A3, SORT1, SOS1, SRC, SRM, SUDS3, TCEA1, TEAD2, TEAD4, TPP2, U2AF1, UBE2O, ZNRF3

Column: pcbi.1004765.s016.xlsx-A_Reactome_gene_lists-Unnamed_201
Genes (83): APRT, ATP6V1H, CD300LG, DEGS1, DHX36, DPM3, DUSP7, ELOC, EPHB3, EXOSC8, FGF22, GABRQ, GNAT2, GPR68, GRIN2B, GTF2H5, H2BC21, HMG20B, IL6, JUN, KBTBD7, KCNK4, KTN1, LCK, LMNA, MAPK3, MMP11, MRPS22, MUC15, MYH7, NMS, OR4D5, PDE1A, PHB1, PIK3CB, PKM, PPP2R1B, PPP2R5C, PPP2R5D, PPP5C, PRC1, PRKACA, PRKACG, PRKCD, PSENEN, PSMA6, PSMA8, PSMB1, PSMB2, PSMC3, PSMC5, PSMD11, PSMD12, PSMD13, PSMD2, PSMD6, PSMD9, PTPRA, RAD51, RAP1B, RAPGEF2, RASA3, RASA4, RASAL3, RASGRF1, RASGRF2, RASGRP1, RASGRP3, RASGRP4, RBX1, S1PR2, SLC4A3, SNAP25, SRC, SRGN, SRMS, SUOX, SUPT20H, TEAD3, TFDP1, TRAF7, U2AF2, UBE2Q1

Column: pcbi.1004765.s016.xlsx-A_Reactome_gene_lists-Unnamed_202
Genes (83): AQP1, AURKB, CD33, DEGS2, DHX58, DPP4, DUSP8, ELOB, EPHB4, EXOSC9, FGF23, GABRR1, GNAT3, GPRC6A, GRIN2C, GYG1, H3C15, HRAS, IL6R, KAT5, KCNK6, KISS1, LIMK1, LINGO1, LMNB1, MAPK8, MMP12, MRPS23, MUC16, MYH7B, NMU, OR4D6, PDE1B, PHLPP1, PIK3CD, POM121, PPP2R5A, PPP2R5D, PPP2R5E, PRKACA, PRKACB, PRKAR1A, PRKCZ, PSMA1, PSMA7, PSMB1, PSMB10, PSMB3, PSMC4, PSMC6, PSMD12, PSMD13, PSMD14, PSMD3, PSMD7, PSME1, PTK2, RAD51AP1, RAF1, RAPGEF1, RASA1, RASA4, RASAL1, RASGEF1A, RASGRF2, RASGRP1, RASGRP3, RASGRP4, RBX1, RPS27A, S1PR3, SLC4A4, STAM, STIM1, STX1A, STX4, SUPT3H, TAT, TEAD4, TFDP2, TRIM11, UBE2Q2, UBTF

Column: pcbi.1004765.s016.xlsx-A_Reactome_gene_lists-Unnamed_203
Genes (83): ARF1, AVP, CD34, DGAT1, DHX9, DUSP9, EDEM1, ELOA, EPHB6, EZH2, FGF3, GABRR2, GNAZ, GRIN2D, GRM1, GYG2, H2BC26, HRG, IL6ST, KCNK7, KDM6B, KISS1R, LIMK2, LPIN1, MAG, MAPK9, MMP13, MRPS24, MUC17, MYH8, NMUR1, OR4D9, PDE1C, PHLPP2, PIK3R1, PPP1R3C, PPP2R5B, PPP2R5E, PPP5C, PRKACB, PRKACG, PRKAR1B, PSMA1, PSMA2, PSMA8, PSMB10, PSMB11, PSMB4, PSMC5, PSMD1, PSMD13, PSMD14, PSMD2, PSMD4, PSMD8, PSME2, RAC1, RAD51B, RAP1A, RAPGEF2, RASA2, RASAL1, RASAL2, RASGRF1, RASGRP1, RASGRP3, RASGRP4, RBX1, RPS27A, S1PR4, SHC1, SLC4A5, STAM2, STXBP1, STXBP3, SUPT7L, SYK, TDO2, TECR, TGIF1, TRIM21, UBE2R2, UPF3B

Column: pcbi.1004765.s016.xlsx-A_Reactome_gene_lists-Unnamed_204
Genes (83): ARF3, AVPR1A, CD36, DGAT2, DLG4, ECT2, EDEM2, ERBB2, FGF4, GABRR3, GNB1, GRM2, GSK3B, GYS1, H3-4, HSPA5, IL7, KCNK9, KIT, LAMTOR1, LIN7B, LPIN2, MAGED1, MAPKAP1, MMP14, MRPS25, MUC19, MYO1C, NMUR2, OR4E1, PDGFA, PIK3CA, PIK3R2, PPP2CA, PPP2R5C, PPP5C, PRKACA, PRKACG, PRKAR1A, PRKAR2A, PSMA2, PSMA3, PSMB1, PSMB11, PSMB2, PSMB5, PSMC6, PSMD10, PSMD14, PSMD2, PSMD3, PSMD5, PSMD9, PSME3, RAC2, RAD51C, RAP1B, RASA1, RASA3, RASAL2, RASAL3, RASGRF2, RASGRP3, RASGRP4, RBX1, RIT1, S1PR5, SHC1, SHC2, SLC4A7, STX4, SUV39H1, SYK, SYN1, TECRL, TGIF2, TH, THEM4, TPR, TRIM32, TSLIG3B, UBE2S, ZNF143

Column: pcbi.1004765.s016.xlsx-A_Reactome_gene_lists-Unnamed_205
Genes (83): ARG1, AVPR1B, CD3D, DHCR24, DNM1, EDEM3, EDN1, ERBB3, FARS2, FGF5, GCK, GNB2, GRM3, GYS2, HBEGF, HJURP, IFNA1, IL7R, KCNMA1, KITLG, LAMTOR2, LPIN3, MAD1L1, MAP2K1, MARK3, MMP15, MRPS26, MUC2, MYO5A, NPB, OR4E2, PDGFB, PIK3CB, PIK3R3, PPP2CB, PPP2R5D, PRKACA, PRKACB, PRKAR1A, PRKAR1B, PRKAR2B, PRKCA, PSMA3, PSMA4, PSMB10, PSMB2, PSMB3, PSMB6, PSMD1, PSMD11, PSMD2, PSMD3, PSMD4, PSMD6, PSME1, PSME4, RAD51D, RANBP2, RAPGEF1, RASA2, RASA4, RASAL3, RASGEF1A, RASGRP1, RASGRP4, RBX1, RIT2, RPS27A, SAA1, SHC2, SHC3, SLC4A8, STX5, SUV39H2, SYN2, TBXA2R, TGS1, TMLHE, TNRC6A, TRIM36, TSG101, UBE2U, ZNF473

Column: pcbi.1004765.s016.xlsx-A_Reactome_gene_lists-Unnamed_206
Genes (82): ARG2, AVPR2, CD3E, DHCR7, DNM2, EDN2, EEF1A1, ERBB4, FARSA, FGF6, GCKR, GNB3, GRM4, HJV, HSP90AA1, IFNA10, INPP5D, KCNMB1, KL, LAMTOR3, MAD1L1, MAD2L1, MAP2K2, MDM2, MMP16, MRPS27, MUC20, MYO6, NPBWR1, OR4F15, PDGFRA, PIK3CD, PLCG1, POLR1H, PPP2R1A, PPP2R5E, PRKACB, PRKACG, PRKAR1B, PRKAR2A, PRKCA, PRKCB, PSMA4, PSMA5, PSMB11, PSMB3, PSMB4, PSMB7, PSMD10, PSMD12, PSMD3, PSMD4, PSMD5, PSMD7, PSME2, PSMF1, RAD52, RANGAP1, RAPGEF2, RASA3, RASAL1, RASGEF1A, RASGRF1, RASGRP3, RBX1, RPS27A, SH2B1, SHC3, SLC4A9, SOS1, SST, STXBP3, SUZ12, SYN3, TF, THEM4, THRA, TNRC6B, TPH1, TRIM37, UBA52, UBE2V1

Column: pcbi.1004765.s016.xlsx-A_Reactome_gene_lists-Unnamed_207
Genes (78): ARL2, AXIN1, CD3G, DNM3, DPEP1, EDN3, EREG, FARSB, FGF7, GLRA1, GNB4, GRM5, HRAS, HSPA2, IFNA14, INPPL1, KCNMB2, KLB, LAMTOR4, MAD2L1, MAP2K5, MAPK1, MMP17, MRPS28, MUC21, NAPA, NPBWR2, OR4F17, PDGFRB, PIK3R1, PLCG2, PPP2CA, PPP2R1B, PPP5C, PRKACG, PRKAR1A, PRKAR2A, PRKAR2B, PRKCD, PSMA5, PSMA6, PSMB2, PSMB4, PSMB5, PSMB8, PSMD11, PSMD13, PSMD4, PSMD5, PSMD6, PSMD8, PSME3, RAC1, RAD9A, RASA1, RASA4, RASAL2, RASGRF1, RASGRF2, RASGRP4, RCC2, RPS27A, SHC1, SLC5A1, SOS1, SPRED1, SSTR1, SYT1, TADA1, TBC1D1, TGFB1, THEM5, THRB, TNRC6C, TPH2, TRIM39, UBB, UBE2V2

Column: pcbi.1004765.s016.xlsx-A_Reactome_gene_lists-Unnamed_208
Genes (81): ARL2BP, AXIN2, CD4, DOCK1, DPEP2, EDNRA, EEF1A2, EVL, FAU, FGF8, GLRA2, GNB5, GRM6, HBEGF, HSP90AA1, HUS1, IFNA16, IP6K2, KCNMB3, KNG1, LAMTOR5, MAP3K11, MAPK1, MAPK3, MMP19, MRPS30, MUC3A, NAPB, NPFF, OR4F21, PDPK1, PIK3R2, PPP2CA, PPP2CB, PPP2R5D, PRKACA, PRKAR1A, PRKAR1B, PRKAR2B, PRKCA, PRKCE, PRKCZ, PSMA6, PSMA7, PSMB3, PSMB5, PSMB6, PSMB9, PSMD12, PSMD14, PSMD5, PSMD6, PSMD7, PSMD9, PSME4, RAD9B, RAE1, RASA2, RASAL1, RASAL3, RASGRF2, RASGRP1, RBX1, RHOA, SHC1, SHC2, SLC5A11, SPRED1, SPRED2, SSTR2, TADA2A, TBC1D4, TGFB2, TIAM2, TIGAR, TPO, TRAT1, TRIM41, UBC, UBE2W, UNC13B

Column: pcbi.1004765.s016.xlsx-A_Reactome_gene_lists-Unnamed_209
Genes (82): AXL, BMAL1, CD40, DPEP3, DTX4, EDNRB, EEF1B2, EZR, FGF9, FKBP6, GLRA3, GNG10, GRM7, HCK, HSP90AB1, IFNA17, INCENP, IQGAP1, KCNMB4, KRAS, LMNB1, MAPK1, MAPK3, MAPRE1, MLST8, MMP2, MRPS31, MUC3B, NAPG, NPFFR1, OR4F3, PEA15, PIK3R3, PPP2CB, PPP2R1A, PRELP, PRKACB, PRKAR1B, PRKAR2A, PRKCA, PRKCD, PRKCG, PSMA1, PSMA7, PSMA8, PSMB4, PSMB6, PSMB7, PSMC1, PSMD13, PSMD2, PSMD6, PSMD7, PSMD8, PSME1, PSMF1, RAN, RASA3, RASAL2, RASGEF1A, RASGRP1, RASGRP3, RBBP8, RHOB, RPS27A, SHC2, SHC3, SLC5A2, SPRED2, SPRED3, SSTR3, TADA2B, TBC1D8B, TGFB3, TNFRSF21, TP53, TRIB3, TRIM50, TSHB, UBE2Z, VAMP2, VPS28

Column: pcbi.1004765.s016.xlsx-A_Reactome_gene_lists-Unnamed_210
Genes (80): ARSA, B4GALT1, CD40LG, DUSP1, EBP, EEF1D, EGF, FABP4, FGFR1, FUS, GNG11, GRM8, HDAC1, HSPA8, IFNA2, IRAK1, ITGB3BP, KCNN1, KSR1, MAP1LC3A, MAPK11, MAPRE1, MCF2, MMP20, MOV10, MRPS33, MUC4, NECAP1, NPFFR2, PEBP1, PLAT, PPP2R1A, PPP2R1B, PRKACA, PRKACG, PRKAR2A, PRKAR2B, PRKCD, PRKCE, PSMA1, PSMA2, PSMA8, PSMB1, PSMB5, PSMB7, PSMB8, PSMC2, PSMD14, PSMD3, PSMD7, PSMD8, PSMD9, PSME2, PYGO1, RANBP1, RASA4, RASAL3, RASGRF1, RASGRP3, RASGRP4, RBX1, RHOC, SHC1, SHC3, SLC5A3, SOCS3, SOS1, SPRED3, SPTA1, SSTR4, TADA3, TFG, THBS1, TP63, TRIB3, TRIM63, TRPC1, TST, UBE3A, VPS37A

Column: pcbi.1004765.s016.xlsx-A_Reactome_gene_lists-Unnamed_211
Genes (81): ARSB, B9D2, CD44, DUSP10, ECHS1, EEF1G, EGFR, FARP2, FGFR2, G6PD, GLRB, GNG12, GRP, HDAC10, IFNA21, IL17RD, IRAK2, KAT5, KCNN2, KSR2, MAP1LC3B, MAPK12, MASTL, MCF2L, MMP24, MRPS34, MS4A2, MUC5AC, NPS, NSF, OR4F5, PHB1, PLCG1, PPP2R1B, PPP2R5A, PRKACB, PRKAR1A, PRKAR2B, PRKCA, PRKCE, PRKCG, PSMA2, PSMA3, PSMB1, PSMB10, PSMB6, PSMB8, PSMB9, PSMC3, PSMD2, PSMD4, PSMD8, PSMD9, PSME1, PSME3, PYGO2, RANBP2, RASAL1, RASGEF1A, RASGRF2, RASGRP4, RBX1, RCHY1, RHOD, SHC2, SLC5A4, SOS1, SPRED1, SPTA1, SPTAN1, SSTR5, TAF10, TFRC, THPO, TRIM28, TRIM69, TSC2, TXNRD1, TYR, UBE3B, VPS37B

Column: pcbi.1004765.s016.xlsx-A_Reactome_gene_lists-Unnamed_212
Genes (80): ARSD, BAD, CD46, DUSP16, ECI1, EEF2, ERBB2, FES, FGFR3, GNAS, GNG13, GRPR, HDAC11, IFNA4, IL2, IRAK3, KCNN3, KIF18A, LAMTOR2, MAP1LC3C, MAPK13, MAU2, MEN1, MMP25, MRPS35, MTOR, MUC5B, NPSR1, OCRL, OR4F6, PHLPP1, PLG, PPP2R5A, PPP2R5B, PRKACG, PRKAR1B, PRKCA, PRKCD, PRKCG, PSMA1, PSMA3, PSMA4, PSMB10, PSMB11, PSMB7, PSMB9, PSMC1, PSMC4, PSMD3, PSMD5, PSMD9, PSME1, PSME2, PSME4, RAC1, RANGAP1, RASAL2, RASGRF1, RASGRP1, RBX1, REV1, RHOG, RPS27A, SHC3, SLC5A5, SPRED1, SPRED2, SPTAN1, SPTB, SUCNR1, TAF12, TGFA, TIMP1, TRIM33, TRIM71, UBA52, UBE3C, UGT1A9, UROC1, VPS37C

Column: pcbi.1004765.s016.xlsx-A_Reactome_gene_lists-Unnamed_213
Genes (80): ARSL, BAG4, CD55, DUSP2, EID3, ELOVL1, ERBB3, FGA, FGFR4, GATA4, GNB1, GNG2, HCAR1, HDAC2, IFNA5, IL2RA, IRAK4, KCNN4, KGD4, KIF20A, LAMTOR3, MAP2K3, MAPK14, MAX, MIS12, MMP3, MUC6, NCAM1, NPW, OR4K1, PHLPP2, PICALM, PPP2CA, PPP2R5B, PPP2R5C, PRKAR2A, PRKCD, PRKCE, PRPS1, PSMA1, PSMA2, PSMA4, PSMA5, PSMB11, PSMB2, PSMB8, PSMC1, PSMC2, PSMC5, PSMD4, PSMD6, PSME1, PSME2, PSME3, PSMF1, RAC2, RASAL3, RASGRF2, RASGRP3, RBX1, REV3L, RHOQ, RPS27A, SHC1, SLC5A6, SOS1, SPRED2, SPRED3, SPTB, SPTBN1, TAF5L, TAS2R1, TGOLN2, TLN1, TRIM9, TSC1, UBB, UBE4A, VPS37D, WWTR1

Column: pcbi.1004765.s016.xlsx-A_Reactome_gene_lists-Unnamed_214
Genes (80): ARSF, BAIAP2, CD59, DUSP3, EIF1AX, ELOVL2, ERBB4, FGB, FOXO1, GATAD2A, GNB2, GNG3, HCAR2, HDAC3, IFNA6, IL2RB, IRF1, KCNQ1, KIF23, LAT, MAP2K4, MAPK3, MCM10, MMP7, MRPS5, MRTFA, MUC7, NEFL, NPY, OR4K13, PIK3C2A, PIK3CA, PPP2CB, PPP2R5C, PPP2R5D, PRKAR2B, PRKCE, PRKCG, PRPS1L1, PSMA2, PSMA3, PSMA5, PSMA6, PSMB2, PSMB3, PSMB9, PSMC2, PSMC3, PSMC6, PSMD5, PSMD7, PSME2, PSME3, PSME4, PTK2, RAC3, RASGEF1A, RASGRP1, RASGRP4, RCC1, RFC1, RHPN1, SHC1, SHC2, SLC5A7, SPRED1, SPRED3, SPTA1, SPTBN1, SPTBN2, TAF6L, TAS2R10, TJP1, TMSB4X, TRIP12, TSC2, UBC, UBOX5, VPS4A, YAP1

Column: pcbi.1004765.s016.xlsx-A_Reactome_gene_lists-Unnamed_215
Genes (79): ARSG, BAMBI, CD70, DUSP4, EIF2AK3, ELOVL3, EREG, FGF1, FOXO3, GATAD2B, GNB3, GNG4, HCAR3, HDAC4, IFNA7, IL2RG, IRF2, KCNQ2, KIF2A, LPAR1, MAP2K6, MAPK7, MCM2, MMP8, MRPS6, MUCL1, MYH10, NF1, NPY1R, OR4K14, PIK3CB, PPP2R1A, PPP2R5D, PPP2R5E, PPP6C, PRKCA, PRKCG, PRPS2, PSMA1, PSMA3, PSMA4, PSMA6, PSMA7, PSMB3, PSMB4, PSMC1, PSMC3, PSMC4, PSMD1, PSMD6, PSMD8, PSME3, PSME4, PSMF1, PTPN11, RASGRF1, RASGRP3, RBBP5, RBX1, RFC2, RHPN2, RNGTT, SHC2, SHC3, SLC5A8, SPRED2, SPTA1, SPTAN1, SPTBN2, SPTBN4, TAF9, TAS2R13, TMED10, TRPC3, TXN, UBA1, UBR1, VAV1, VPS4B

Column: pcbi.1004765.s016.xlsx-A_Reactome_gene_lists-Unnamed_216
Genes (78): ARSH, BCAR1, CD74, DUSP5, EIF2B1, ELOVL4, F2, FGF10, FOXO4, GEMIN2, GNB4, GNG5, HCRT, HDAC5, IFNA8, IL3, IRF3, KCNQ3, KIF2B, LPAR2, MAP2K7, MAPK8, MCM3, MMP9, MRPS7, MVD, MYH11, NFATC1, NPY2R, OR4K15, PIK3CD, PPP2R1B, PPP2R5E, PPP5C, PPP6R1, PRKCD, PSMA1, PSMA2, PSMA4, PSMA5, PSMA7, PSMA8, PSMB4, PSMB5, PSMC2, PSMC4, PSMC5, PSMD10, PSMD7, PSMD9, PSME4, PSMF1, PSPN, PTPRA, PYGB, RASGRF2, RASGRP4, RBX1, RFC3, RNMT, ROCK1, RPS27A, SHC3, SLC5A9, SOS1, SPRED3, SPTAN1, SPTB, SPTBN4, SPTBN5, TAS2R14, TBL1X, TMED2, TRPC6, TXNRD1, UBA3, UBR2, VTA1

Column: pcbi.1004765.s016.xlsx-A_Reactome_gene_lists-Unnamed_217
Genes (77): ARSI, BCL2L11, CD79A, DUSP6, EIF2B2, ELOVL5, F2R, FGF16, FRS2, GEMIN4, GNB5, GNG7, HCRTR1, HDAC6, IFNB1, IL3RA, IRF4, KCNQ4, KIF2C, LPAR3, MAP3K5, MAPKAP1, MCM4, MRPS9, MUSK, MYH14, NANP, NFATC2, NPY4R, OR4K17, PIK3R1, PPP2R5A, PPP5C, PPP6R3, PRKACA, PRKCE, PSMA2, PSMA3, PSMA5, PSMA6, PSMA8, PSMB1, PSMB5, PSMB6, PSMC3, PSMC5, PSMC6, PSMD11, PSMD8, PSME1, PSMF1, PTK2, PYGL, RAF1, RASGRP1, RBX1, RFC4, RHOA, ROCK2, RPL10, SHC1, SLC6A1, SOS1, SPRED1, SPTA1, SPTB, SPTBN1, SPTBN5, SRC, TAS2R16, TBL1XR1, TPD52, TRPC7, UBA5, UBA52, UBR4, XPO1

Column: pcbi.1004765.s016.xlsx-A_Reactome_gene_lists-Unnamed_218
Genes (79): ARSJ, BCL9, CD79B, DUSP7, EIF2B3, ELOVL6, F2RL1, FGF17, FYB1, GEMIN5, GNG10, GNG8, HCRTR2, HDAC7, IGF1, IL5, IRF5, KCNQ5, KNTC1, LPAR4, MAP4K4, MAPKAPK2, MCM5, MRRF, MYH9, NANS, NCAM1, NFATC3, NPY5R, OR4K2, PIK3R2, PPP2R5B, PREB, PRKACA, PRKACB, PRKCG, PSMA3, PSMA4, PSMA6, PSMA7, PSMB1, PSMB10, PSMB6, PSMB7, PSMC4, PSMC6, PSMD1, PSMD12, PSMD9, PSME2, PTK2, PTPN11, PTPRA, PYGM, RAP1A, RASGRP3, RFC5, RIT1, RNF146, ROPN1, RPL10A, SHC2, SLC6A11, SPHK1, SPRED1, SPRED2, SPTAN1, SPTBN1, SPTBN2, SRC, SYNGAP1, TAS2R19, TPD52L1, TRRAP, TTN, UBA52, UBB, UFL1, XRCC4

Column: pcbi.1004765.s016.xlsx-A_Reactome_gene_lists-Unnamed_219
Genes (78): ARSK, BCL9L, CD80, DUSP8, EIF2B4, ELOVL7, F2RL2, FGF18, FYN, GEMIN6, GNG11, GNGT1, HDAC8, HEBP1, IGF2, IL5RA, IRF6, KCNS1, LEMD2, LPAR5, MAPK1, MAPKAPK3, MCM6, MYL12B, NAPA, NCAN, NFKB1, NTS, OR4K3, PIK3R3, PPP2R5C, PRKAA2, PRKACB, PRKACG, PSMA1, PSMA4, PSMA5, PSMA7, PSMA8, PSMB10, PSMB11, PSMB7, PSMB8, PSMC5, PSMD1, PSMD10, PSMD13, PSME1, PSME3, PTPN11, PTPRA, RAE1, RAF1, RAP1B, RASGRP4, RHNO1, RIT2, RNF43, RPL11, RPS27, SHC3, SLC6A12, SPRED1, SPRED2, SPRED3, SPTB, SPTBN2, SPTBN4, SYNGAP1, TAS2R20, TEK, TRAPPC1, TUBA4A, UBA6, UBC, USP22, VHL, XRCC5

Column: pcbi.1004765.s016.xlsx-A_Reactome_gene_lists-Unnamed_220
Genes (78): ARV1, BCO1, CD81, DCAF1, DUSP9, EIF2B5, ENPP7, F2RL3, FGF19, FZR1, GEMIN7, GNG12, GNGT2, HDAC9, HRH1, IL2, IQGAP1, IRF7, KCNS2, LEMD3, LPAR6, MAPK10, MARK3, MCM7, MYL6, NAPB, NCSTN, NFKBIA, NTSR1, OR4K5, PLCG1, PPP2R5D, PRKAB1, PRKACG, PRKAR1A, PSMA2, PSMA5, PSMA6, PSMA8, PSMB1, PSMB11, PSMB2, PSMB8, PSMB9, PSMC6, PSMD10, PSMD11, PSMD14, PSME2, PSME4, PTPRA, RAF1, RANBP2, RAP1A, RAPGEF2, RBX1, RIF1, ROR1, RPL12, RPS27A, RTKN, SLC6A13, SOS1, SPRED2, SPRED3, SPTA1, SPTBN1, SPTBN4, SPTBN5, TAS2R3, TEK, TLN1, TRAPPC10, UBA7, UBE2D1, VAV1, VPS72, XRCC6

Column: pcbi.1004765.s016.xlsx-A_Reactome_gene_lists-Unnamed_221
Genes (78): AS3MT, BCO2, CD86, ECSIT, EIF2S1, EP300, FFAR1, FGF2, GAB1, GLS, GNG13, GNRH1, HES1, HRH2, IL2RA, IRF8, IRS1, KCNS3, LIG1, LTB4R, MAPK11, MCF2, MCM8, MTERF1, MYL9, NAPG, NID1, NR4A1, NTSR2, OR4L1, PPP2CA, PPP2R5E, PRKAB2, PRKAR1A, PRKAR1B, PSMA3, PSMA6, PSMA7, PSMB1, PSMB10, PSMB2, PSMB3, PSMB9, PSMC1, PSMD1, PSMD11, PSMD12, PSMD2, PSME3, PSMF1, RAF1, RAP1A, RAP1B, RASA1, RMI1, ROR2, RPE, RPL13, RPS27A, SCAI, SHC1, SLC6A14, SPRED1, SPRED3, SPTA1, SPTAN1, SPTBN2, SPTBN5, SRC, TAS2R30, TLN1, TRAPPC2, UBA52, UBB, UBE2D3, VAV2, WDR5, WSB1

Column: pcbi.1004765.s016.xlsx-A_Reactome_gene_lists-Unnamed_222
Genes (79): ASAH1, BCR, CD8A, EEA1, EIF2S2, EPHX2, FFAR2, FGF20, GAN, GLS2, GNG2, GNRH2, HES5, HRH3, IL2RB, IRF9, IRS2, KCNV1, LIN37, LTB4R2, MAPK14, MCF2L, MCPH1, MTERF1, MYLK, NID2, NRAS, NSMCE3, OPN1LW, OR4M1, PPP2CB, PPP5C, PRKAG1, PRKAR1B, PRKAR2A, PSMA4, PSMA7, PSMA8, PSMB10, PSMB11, PSMB3, PSMB4, PSMC1, PSMC2, PSMD10, PSMD12, PSMD13, PSMD3, PSME4, PTK2, PTTG1, RAP1A, RAP1B, RAPGEF2, RASA2, RMI2, RPIA, RPL13A, RPS27A, SEC13, SHC1, SHC2, SLC6A15, SPRED2, SPTA1, SPTAN1, SPTB, SPTBN4, SRC, SYNGAP1, TAS2R31, TRAPPC2L, UBA52, UBB, UBC, USP9X, VAV3, WDR77, WWP1

Column: pcbi.1004765.s016.xlsx-A_Reactome_gene_lists-Unnamed_223
Genes (79): ASAH2, BDKRB1, CD8B, EGF, EIF2S3, FFAR3, FGF22, GNG3, GNRHR, GPI, HEY1, HRH4, IL2RG, IRS1, ITGA1, KCNV2, LIN52, MAP2K1, MAPK3, MDM2, MIS12, MTFMT, MYO9A, NEU1, NRG1, NRXN1, NSD2, OPN1MW, OR4M2, PPP2R1A, PRKACA, PRKAG2, PRKAR2A, PRKAR2B, PSMA5, PSMA8, PSMB1, PSMB11, PSMB2, PSMB4, PSMB5, PSMC2, PSMC3, PSMD11, PSMD13, PSMD14, PSMD4, PSMF1, PTPN11, RAB1A, RAP1B, RAPGEF2, RASA1, RASA3, RNF111, RPL14, RPS27A, RSPO1, SEH1L, SELENOI, SHC2, SHC3, SLC6A18, SPRED3, SPTAN1, SPTB, SPTBN1, SPTBN5, STAT3, SYNGAP1, TAS2R38, TEK, TRAPPC3, UBB, UBC, UBE2A, VCL, VDR, ZBTB16

Column: pcbi.1004765.s016.xlsx-A_Reactome_gene_lists-Unnamed_224
Genes (78): ASL, BDKRB2, CD96, EGFR, EIF3A, ESRRA, FFAR4, FGF23, GNG4, GPX2, GRAP2, HEY2, HTR1A, IL3, IRS2, ITGA10, LIN54, LIN7A, MAP2K2, MAPK7, MEF2A, MNAT1, MTIF2, MYO9B, NEU2, NRG2, NSD3, NTN4, OPN1SW, OR4N2, PPP2R1B, PRKACB, PRKAG3, PRKAR2B, PRKCA, PSMA6, PSMB1, PSMB10, PSMB2, PSMB3, PSMB5, PSMB6, PSMC3, PSMC4, PSMD12, PSMD14, PSMD2, PSMD5, PTPN11, PTPRA, RAB1B, RAPGEF2, RASA1, RASA2, RASA4, RNF168, RPL15, RSPO2, SDC1, SFN, SHC3, SLC6A19, SOS1, SPTA1, SPTB, SPTBN1, SPTBN2, SRC, STAT5A, TAS2R39, TEK, TLN1, TRAPPC4, UBC, UBE2B, VCL, VEGFA, WWTR1

Column: pcbi.1004765.s016.xlsx-A_Reactome_gene_lists-Unnamed_225
Genes (79): ASMT, BIRC2, CDC16, EIF3B, ELK1, ETNK1, FGA, FGF3, GNG5, GPBAR1, GRB2, GSPT2, HEYL, HTR1B, IL3RA, ISG15, ITGA2, LIN7B, LIN9, MAP3K11, MAPK8, MEF2C, MTIF3, MYBL2, NCF1, NEU3, NRG3, OPN3, OR4N4, P4HB, PPP2R5A, PRKACG, PRKCA, PRKCD, PSMA7, PSMB10, PSMB11, PSMB3, PSMB4, PSMB6, PSMB7, PSMC4, PSMC5, PSMD13, PSMD2, PSMD3, PSMD6, PUM1, RAB2A, RAC1, RASA1, RASA2, RASA3, RASAL1, RBP1, RNF4, RPL17, RSPO3, SDC2, SGO1, SLC6A2, SOS1, SPRED1, SPTAN1, SPTBN1, SPTBN2, SPTBN4, STAT5B, SYNGAP1, TAS2R4, TLN1, TRAPPC5, UBA52, UBE2C, VCL, VEGFB, VWF, YAP1, YEATS2

Column: pcbi.1004765.s016.xlsx-A_Reactome_gene_lists-Unnamed_226
Genes (79): ASNS, BIRC3, CDC20, EIF3C, ELMO1, ETNK2, FGB, FGF4, GNG7, GPER1, GSK3A, GSR, HLA-A, HTR1D, IL5, ISG20, ITGA2B, LIN7C, LMNA, MAPK1, MAPK9, MTRF1L, MYC, NCF2, NEU4, NRG4, OPN4, OR4N5, PCOLCE, PPP2R5B, PRKAR1A, PRKCD, PRKCE, PSMA8, PSMB11, PSMB2, PSMB4, PSMB5, PSMB7, PSMB8, PSMC5, PSMC6, PSMD14, PSMD3, PSMD4, PSMD7, RAB10, RAD21, RAF1, RASA2, RASA3, RASA4, RASAL2, RBP4, RNF8, RPL18, RSPO4, SDC3, SGO2, SLC6A20, SPRED1, SPRED2, SPTB, SPTBN2, SPTBN4, SPTBN5, SYNGAP1, TAS2R40, TEK, TRAPPC6A, TYK2, UBA52, UBB, UBE2D1, VEGFC, VWF, WDR83, YEATS4, YWHAB

Column: pcbi.1004765.s016.xlsx-A_Reactome_gene_lists-Unnamed_227
Genes (79): ASPA, BIRC5, CDC23, EIF3D, ELMO2, ETNPPL, FGD1, FGF5, GNG8, GPR132, GSK3B, GTF2A1, HMGA1, HTR1E, IL5RA, ITGA2B, ITGA5, LMNB1, MAOA, MAPK3, MAPKAPK2, NCAPD2, NCF4, NCOA1, NPL, OPN5, OR4P4, PAK1, PCOLCE2, PPP2R5C, PRKAR1B, PRKCE, PRKCG, PSMB1, PSMB2, PSMB3, PSMB5, PSMB6, PSMB8, PSMB9, PSMC6, PSMD1, PSMD2, PSMD4, PSMD5, PSMD8, RAB11A, RAE1, RAG1, RASA3, RASA4, RASAL1, RASAL3, RBPJ, RPA1, RPL18A, RUVBL1, SDC4, SKA1, SLC6A3, SPRED2, SPRED3, SPTBN1, SPTBN4, SPTBN5, SRC, TAS2R41, TEK, TLN1, TRAPPC6B, UBA52, UBB, UBC, UBE2D2, VWF, WDR83, YWHAB, YWHAE, ZZZ3

Column: pcbi.1004765.s016.xlsx-A_Reactome_gene_lists-Unnamed_228
Genes (77): ASRGL1, BMP2, CDC26, EIF3E, EP300, FA2H, FGD2, FGF6, GNGT1, GPR17, GTF2A2, HRAS, HTR1F, INPP5D, ITGA9, ITGB3, LPIN1, MAPK1, MAPK7, MAPKAPK3, MLST8, NCAPD3, NCK1, NCOA2, NSF, OPRD1, OR4Q2, PAK2, PDGFA, PPP2R5D, PRKAR2A, PRKCG, PSMA1, PSMB10, PSMB3, PSMB4, PSMB6, PSMB7, PSMB9, PSMC1, PSMD1, PSMD10, PSMD3, PSMD5, PSMD6, PSMD9, RAB13, RAG2, RANBP2, RASA4, RASAL1, RASAL2, RASGEF1A, RBX1, RPA2, RPL19, RYK, SEH1L, SKA2, SLC6A5, SPRED3, SPTA1, SPTBN2, SPTBN5, SRC, SYNGAP1, TAS2R42, TLN1, TRAPPC9, UBA52, UBB, UBC, UBE2D3, VCL, WDR1, YWHAB, YWHAG

Column: pcbi.1004765.s016.xlsx-A_Reactome_gene_lists-Unnamed_229
Genes (77): ASS1, BMPR1A, CDC27, EIF3F, ERBB2, FAAH, FGD3, FGF7, GNGT2, GPR18, GTF2B, HBEGF, HSP90AA1, HTR2A, IRF1, ITGAV, JAK1, LPIN2, MAPKAPK5, MARK3, MDM2, MOV10, NCAPG, NCKAP1, NCOA6, NSMCE1, OPRK1, OR4Q3, PAQR3, PDGFB, PPP2R5E, PRKAR2B, PSMA1, PSMA2, PSMB11, PSMB4, PSMB5, PSMB7, PSMB8, PSMC1, PSMC2, PSMD10, PSMD11, PSMD4, PSMD6, PSMD7, PSME1, RAB14, RANGAP1, RAP1A, RASAL1, RASAL2, RASAL3, RASGRF1, RICTOR, RPA3, RPL21, SCRIB, SGSH, SLC6A6, SPC24, SPTA1, SPTAN1, SPTBN4, SRC, SYNGAP1, TAS2R43, TEK, TSG101, UBA52, UBB, UBC, UBE2D4, VCL, VWF, YWHAH, YWHAZ

Column: pcbi.1004765.s016.xlsx-A_Reactome_gene_lists-Unnamed_230
Genes (76): ATIC, BMPR1B, CDC34, EIF3G, ERBB3, FAAH2, FGD4, FGF8, GPR4, GTF2E1, HCST, HEPH, HSP90AB1, HTR2B, IRF2, ITGB1, JAK2, LPIN3, MCHR1, MDM2, MTOR, MYO6, NCAPG2, NCKAP1L, NCOR1, NSMCE2, OPRL1, OR4S1, PDGFA, PECAM1, PPP5C, PRKCA, PSMA2, PSMA3, PSMB2, PSMB5, PSMB6, PSMB8, PSMB9, PSMC2, PSMC3, PSMD11, PSMD12, PSMD5, PSMD7, PSMD8, PSME2, RAB1A, RAP1B, RASAL2, RASAL3, RASGEF1A, RASGRF2, RB1, RLBP1, RPL22, RPS27A, SFRP1, SI, SLC6A7, SPC25, SPTAN1, SPTB, SPTBN5, SYNGAP1, TAS2R45, TEK, TLN1, TXNDC5, UBB, UBC, UBE2E1, VCL, VWF, WDR83, YWHAQ

Column: pcbi.1004765.s016.xlsx-A_Reactome_gene_lists-Unnamed_231
Genes (75): ATP5F1A, BMPR2, CDC42, EIF3H, ERBB4, FABP1, FGF1, FGF9, GPR55, GTF2E2, HECTD1, HK1, HSPA1A, HTR2C, IRF3, ITGB3, JAK3, MAD1L1, MCHR2, MINK1, MYD88, NCALD, NCAPH, NCKIPSD, NDE1, NSMCE4A, OPRM1, OR4S2, PDGFB, PHYKPL, PRKACA, PRKCD, PSMA3, PSMA4, PSMB3, PSMB6, PSMB7, PSMB9, PSMC1, PSMC3, PSMC4, PSMD12, PSMD13, PSMD6, PSMD8, PSMD9, PSME3, RAB1B, RAPGEF2, RASAL3, RASGEF1A, RASGRF1, RASGRP1, RCC2, RNF43, RPL23, RTEL1, SFRP2, SLC25A1, SLC6A9, SPDL1, SPTB, SPTBN1, SRC, TAS2R46, TEK, TLN1, UBA52, UBC, UBE2E2, VCL, VWF, WDR83, YWHAB, YWHAZ

Column: pcbi.1004765.s016.xlsx-A_Reactome_gene_lists-Unnamed_232
Genes (73): ATP5F1B, BOC, CDH1, EIF3I, EREG, FABP12, FGF10, FGFR1, GPR65, GTF2F1, HECTD3, HK2, HSPG2, HTR4, IRF7, ITSN1, KBTBD7, MAD2L1, MGLL, NCAM1, NCAPH2, NCOA2, NEDD1, NEFL, NUP107, OR4X1, OXER1, PDGFRA, PLEC, PRKACB, PRKCE, PSMA4, PSMA5, PSMB4, PSMB7, PSMB8, PSMC1, PSMC2, PSMC4, PSMC5, PSMD13, PSMD14, PSMD7, PSMD9, PSME1, PSME4, RAB4A, RASA1, RASGEF1A, RASGRF1, RASGRF2, RASGRP3, RPL23A, RPS27, RPS27A, RUVBL1, SKP1, SLC25A10, SLC7A1, SPTBN1, SPTBN2, SRC, STAT5A, TAS2R5, TLN1, UBA52, UBB, UBE2E3, VCL, VWF, WDR83, YWHAB, ZFP1

Column: pcbi.1004765.s016.xlsx-A_Reactome_gene_lists-Unnamed_233
Genes (71): ARHGAP8, ATP5F1C, CDKN1A, EIF3J, FABP2, FADD, FGF16, FGFR2, GPR68, GTF2F2, HERC2, HK3, HTR5A, IDH1, ITGA1, JAK1, KIT, MAPK1, MLN, NCSTN, NDC80, NEK2, NSF, NUP133, OR4X2, OXGR1, PDGFRB, PLG, PRKACG, PRKCG, PSMA5, PSMA6, PSMB5, PSMB8, PSMB9, PSMC2, PSMC3, PSMC5, PSMC6, PSMD14, PSMD2, PSMD8, PSME1, PSME2, PSMF1, RAB5C, RASA2, RASGRF1, RASGRF2, RASGRP1, RASGRP4, RPL24, RPS27A, RPS6KB2, SIRT6, SLC25A11, SLC7A10, SMARCA4, SPTBN2, SPTBN4, SRF, STAT5B, TAS2R50, UBA52, UBB, UBC, UBE2F, VWF, WDR83, YWHAB, ZFP14

Column: pcbi.1004765.s016.xlsx-A_Reactome_gene_lists-Unnamed_234
Genes (72): ATP5F1D, BRAF, CDKN1B, EIF3K, FABP3, FBXW11, FGF17, FGFR3, GPRC6A, GTF2H1, HLA-A, HMOX1, HTR6, IKBKB, ITGA10, JAK2, KITLG, MAPK3, MLNR, MLST8, NDE1, NEFL, NINL, NUP153, OR51A2, OXT, PANX1, PDPK1, PLOD1, PRKAR1A, PSMA1, PSMA6, PSMA7, PSMB6, PSMB9, PSMC1, PSMC3, PSMC4, PSMC6, PSMD1, PSMD2, PSMD3, PSMD9, PSME2, PSME3, PTK2, RAB8A, RASA3, RASGRF2, RASGRP1, RASGRP3, RBX1, RPL26, SEC13, SEL1L, SLC25A12, SLC7A11, SLX1A, SMURF1, SPTBN4, SPTBN5, SRGAP2, SYK, TAS2R60, UBB, UBC, UBE2G1, USO1, VCL, WDR83, YWHAB, ZFP2

Column: pcbi.1004765.s016.xlsx-A_Reactome_gene_lists-Unnamed_235
Genes (71): ATP5F1E, BRAP, CENPE, EIF4A1, FABP4, FCER1A, FGF18, FGFR4, GRB2, GTF2H2, HLA-B, HMOX2, HTR7, IKBKG, ITGA2, JAK3, KL, MAPRE1, MMP3, MOV10, NDEL1, NET1, NPHP1, NUP155, OR51A4, OXTR, PANX2, PEA15, PLOD2, PRKAR1B, PSMA2, PSMA7, PSMA8, PSMB7, PSMC1, PSMC2, PSMC4, PSMC5, PSMD1, PSMD10, PSMD3, PSMD4, PSME1, PSME3, PSME4, PTPRA, RAC1, RASA4, RASGRP1, RASGRP3, RASGRP4, RHEB, RPL26L1, SEH1L, SHC1, SLC25A13, SLC7A2, SLX4, SMURF2, SPTBN5, SRC, SYNGAP1, TAOK1, TAS2R7, UBC, UBE2G2, VAMP2, VCL, VWF, YWHAB, ZFP28

Column: pcbi.1004765.s016.xlsx-A_Reactome_gene_lists-Unnamed_236
Genes (70): ATP5PB, BRK1, CFB, EIF4A2, FABP5, FCER1G, FGF19, FGG, GRK5, GTF2H3, HLA-C, HTR3A, IAPP, IPO5, ITGA2B, KALRN, KLB, MASTL, MRE11, NEDD1, NET1, NF1, NPHP3, NUP160, OR51A7, P2RY1, PDPK1, PEBP1, PLOD3, PRKAR2A, PSMA3, PSMA8, PSMB1, PSMB8, PSMC2, PSMC3, PSMC5, PSMC6, PSMD10, PSMD11, PSMD4, PSMD5, PSME2, PSME4, PSMF1, RAC1, RALA, RASAL1, RASGRP3, RASGRP4, RBX1, RPL27, RPS27A, SET, SHH, SLC26A1, SLC7A3, SMARCA5, SNX3, SRC, SYNGAP1, TAS2R8, TAX1BP3, TEK, UBE2H, VAMP7, VCL, VWF, WDR83, ZFP30

Column: pcbi.1004765.s016.xlsx-A_Reactome_gene_lists-Unnamed_237
Genes (71): ATP5MC1, BRS3, CFD, EIF4B, FABP6, FCGR1A, FGF2, FN1, GRM1, GTF2H4, HLA-DMA, HTR3B, IHH, IRAK4, ITGA3, KBTBD7, KMT5A, KPNA1, MAU2, MRPL18, NCAM1, NEK2, NF2, NFKB1, NPHP4, NUP188, OR51B2, P2RY10, PHB1, PICK1, PPIB, PRKAR2B, PSMA4, PSMB1, PSMB10, PSMB9, PSMC3, PSMC4, PSMC6, PSMD1, PSMD11, PSMD12, PSMD5, PSMD6, PSME3, PSMF1, PTEN, RAF1, RALGAPA2, RASAL2, RASGRP4, RBX1, RPL27A, RPS27A, RPS6, SKP1, SLC26A2, SLC7A5, SMUG1, SOST, STAT5A, TAS2R9, TEK, TLN1, UBE2J1, VAMP8, VEGFA, WAS, WDR83, YWHAB, ZFP37

Column: pcbi.1004765.s016.xlsx-A_Reactome_gene_lists-Unnamed_238
Genes (67): ATP5MC2, BTC, CFH, EIF4E, FABP7, FCGR2A, FGF20, FOXA2, GRM2, GTF2H5, HLA-DMB, HTR3C, INSL3, IRS1, ITGA4, KCNQ2, KPNA2, MAX, MTMR14, NEFL, NEK6, NFKBIA, NGEF, NR1D1, NUP205, OR51B4, P2RY11, PHLPP1, PLCB1, PRKCA, PSMA5, PSMB10, PSMB11, PSMC1, PSMC4, PSMC5, PSMD1, PSMD10, PSMD12, PSMD13, PSMD6, PSMD7, PSME4, PTK2, RALGAPB, RAP1A, RASAL3, RBX1, RHEB, RPL28, RPS6KA5, RPS6KB1, SGO1, SLC2A1, SLC7A6, SMAD2, SOX13, SPIDR, STAT5B, TLN1, UBA52, UBE2J2, VPS25, VWF, WASF1, YWHAB, ZFP69

Column: pcbi.1004765.s016.xlsx-A_Reactome_gene_lists-Unnamed_239
Genes (68): ATP5MC3, BTK, CFHR3, EIF4EBP1, FABP9, FCGR3A, FGF22, FOXA3, GRM3, GTF3A, HLA-DOA, HTR3D, INSL5, IRS2, ITGA5, KCNQ3, KPNA3, MCM10, MTMR3, NEK7, NF1, NGEF, NOX1, NRF1, NUP210, OR51B5, P2RY12, PHLPP2, PLCB2, PRKCD, PRSS1, PSMA6, PSMB11, PSMB2, PSMC2, PSMC5, PSMC6, PSMD10, PSMD11, PSMD13, PSMD14, PSMD7, PSMD8, PSMF1, PTK2B, PTPN11, RAP1B, RASGEF1A, RHEB, RHOQ, RPL29, RPS27A, RPTOR, SGO2, SHC1, SLC2A2, SLC7A7, SMAD3, SOX17, SPRTN, SYK, UBA52, UBB, UBE2K, VPS28, WASF2, WDR83, ZFP69B

Column: pcbi.1004765.s016.xlsx-A_Reactome_gene_lists-Unnamed_240
Genes (66): ATP5PD, BTRC, CFI, EIF4G1, FADS1, FCN1, FGF23, FOXD3, GRM4, GTF3C1, HLA-DOB, HTR3E, ISG15, ITGA6, KDR, KEL, KPNA4, MCM2, MTOR, NEK9, NGF, NMB, NOX3, NUP214, ODF2, OR51B6, P2RY13, PIK3CA, PLCB3, PRKCE, PRSS2, PSMA7, PSMB2, PSMB3, PSMC3, PSMC6, PSMD1, PSMD11, PSMD12, PSMD14, PSMD2, PSMD8, PSMD9, PTK2, PTPN11, PTPN6, RAPGEF2, RASGRF1, RPL3, RPS27A, RPS6, RRAGA, SHC2, SKA1, SLC2A3, SLC7A8, SMAD4, SOX2, SYNGAP1, UBB, UBC, UBE2L3, VPS36, WASF3, YWHAB, ZFP90

Column: pcbi.1004765.s016.xlsx-A_Reactome_gene_lists-Unnamed_241
Genes (67): ATP5ME, BUB1, CFL1, EIF4H, FADS2, FCN2, FGF3, FOXH1, GRM5, GTF3C2, HLA-DPA1, ITGAL, JAG1, KCNJ11, KISS1, KPNA5, MCM3, NBN, NGFR, NINL, NMBR, NOXA1, NUP35, OFD1, OR51D1, P2RY14, PIK3CB, PPFIA1, PRKCG, PSEN1, PSMA8, PSMB3, PSMB4, PSMC4, PSMD1, PSMD10, PSMD12, PSMD13, PSMD2, PSMD3, PSMD9, PSME1, PTPN11, PTPN6, PTPRA, RASA1, RASGRF2, RPL30, RPS6, RPS6KB1, RRAGB, SAA1, SHC3, SHTN1, SKA2, SLC2A4, SLC7A9, SNW1, SOX3, SUMO1, TEC, UBC, UBE2L6, VCL, VPS37A, WASL, ZIK1

Column: pcbi.1004765.s016.xlsx-A_Reactome_gene_lists-Unnamed_242
Genes (65): ATP5PF, BEX3, BUB1B, CHUK, EIF5, FCN3, FGF4, FOXO1, GRM6, GTF3C3, HLA-DPB1, ITGAM, JAG2, KIF4A, KISS1R, KPNA7, LCN1, MCM4, NFKB1, NIPBL, NMS, NOXO1, NUP37, OR51E1, P2RY2, PAFAH1B1, PIK3CD, PPFIA2, PRXL2B, PSMA1, PSMB1, PSMB4, PSMB5, PSMC5, PSMD10, PSMD11, PSMD13, PSMD14, PSMD3, PSMD4, PSME1, PSME2, PTPRA, PTPRS, PTPRU, RASA2, RASGRP1, RPL31, RPS6KB1, RPTOR, RRAGC, SAR1B, SLC2A5, SLC8A1, SMC1A, SOS1, SOX4, SUMO2, TEK, UBE2M, VCL, VPS37B, VWF, WIPF1, ZIM2

Column: pcbi.1004765.s016.xlsx-A_Reactome_gene_lists-Unnamed_243
Genes (65): ATP5MF, BUB3, CIITA, EIF5A, FAR1, FGA, FGF5, FOXO3, GRM7, GTF3C4, HLA-DQA1, ITGAV, KAT2A, KIF4B, KNG1, KPNB1, LCN12, MCM5, NMU, NR4A1, NSL1, NUDT2, NUP43, OR51E2, P2RY4, PCM1, PIK3R1, PPFIA3, PSMA2, PSMB10, PSMB5, PSMB6, PSMC6, PSMD11, PSMD12, PSMD14, PSMD2, PSMD4, PSMD5, PSME2, PSME3, RAC1, RAF1, RASA3, RASGRP3, RPL32, RPTOR, RRAGA, RRAGD, SCARA5, SDC1, SLC35B2, SLC8A2, SMC2, SOX6, SPRED1, STAT1, SUMO3, TLN1, UBE2N, VPS37C, VWF, WDR83, WIPF2, ZIM3

Column: pcbi.1004765.s016.xlsx-A_Reactome_gene_lists-Unnamed_244
Genes (65): ATP5MG, C3, CISH, EIF5A2, FAR2, FGB, FGF6, FRS2, GRM8, GTF3C5, HLA-DQA2, ITGAX, KAT2B, KIT, KRAS, LCN15, LHB, MCM6, NMUR1, NRAS, NUDC, NUP107, NUP50, OR51F1, P2RY6, PCNT, PIK3R2, PPFIA4, PSMA3, PSMB11, PSMB6, PSMB7, PSMD1, PSMD12, PSMD13, PSMD2, PSMD3, PSMD5, PSMD6, PSME3, PSME4, RAF1, RAP1A, RASA4, RASGRP4, RPL34, RRAGA, RRAGB, SCARB1, SDC2, SHC1, SLC35B3, SLC8A3, SMC3, SOX7, SPRED2, STAT3, TCEA1, UBA52, UBE2O, VPS37D, WDR83, WIPF3, YWHAB, ZKSCAN1

Column: pcbi.1004765.s016.xlsx-A_Reactome_gene_lists-Unnamed_245
Genes (63): ATP5PO, C3AR1, CLEC2B, EIF5B, FASN, FGF1, FGF7, FRS3, GRP, HLA-DQB1, ITGB1, KERA, KITLG, KSR1, LCN2, LHCGR, MCM7, NMUR2, NRG1, NUF2, NUP133, NUP54, OR51F2, PDE6D, PDYN, PIK3R3, PRKACA, PSMA4, PSMB2, PSMB7, PSMB8, PSMD10, PSMD13, PSMD14, PSMD3, PSMD4, PSMD6, PSMD7, PSME4, PSMF1, RAP1A, RAP1B, RASAL1, RBX1, RPL35, RRAGB, RRAGC, SCARF1, SDC3, SHC2, SLC35D2, SLC8B1, SMC4, SOX9, SPRED3, STAT5A, TDG, UBB, UBE2Q1, VPS4A, XPO1, YWHAB, ZKSCAN3
